Source: Rummagene, which extracts columns of genes from supplementary tables. Genes are given as human symbols even where the study used another organism, and not in the table's order.

Genes (29): PTEN, SMAD4, ARID1A, EGFR, BRAF, BRCA1, NF2, BRCA2, ERBB2, HRAS, ERBB3, TP53, AKT2, AKT1, GATA3, NF1, PIK3CA, SF3B1, PIK3R1, ERBB4, ESR1, KRAS, APC, PALB2, CHEK2, RB1, CDH1, NOTCH1, CDKN2A
Column: crt-2023-800.nxml-Table_2-Gene

Genes (10): MYC, CCNE1, ERBB3, ERBB4, EGFR, CDK4, MDM2, CCND1, ERBB2, CDK6
Column: crt-2023-800.nxml-Table_3-Gene

Genes (21): EPHB4, CUL4A, BAP1, CARD11, KLHL6, FLT1, CHUK, ASXL1, HNF1A, ETV5, CDKN2A, CDC42, ABL1, BLM, IKZF1, FANCF, JAK3, DOT1L, FGF19, APC, GNA11
Column: crt-2023-800-Supplementary-Table-S1.pdf-0-DNA_contents

Genes (21): CDKN2B, CASP8, HOXA3, BARD1, FLT3, CIC, IL7R, ETV6, JUN, FGF23, KRAS, ABL2, APCDD1, FANCG, CDC73, EGFR, GNA13, BRAF, EPHB6, ATM, CUL4B
Column: crt-2023-800-Supplementary-Table-S1.pdf-0-Unnamed_0

Genes (21): FGF3, BRCA1, ERBB2, CRBN, APOBEC3A, HRAS, FLT4, EWSR1, FANCI, INHBA, CYLD, KAT6A, BCL2, CDKN2C, CDH1, ELMO1, LMO1, ATR, CBFB, GNAQ, ACVR1B
Column: crt-2023-800-Supplementary-Table-S1.pdf-0-Unnamed_1

Genes (21): EMSY, BCL2A1, FANCL, HSP90AA1, CREBBP, APOBEC3B, CYP17A1, GNAS, ERBB3, FGF4, CBL, ADGRA2, ATRX, KDM5A, BRCA2, CDH2, EYA2, CDX2, INPP4B, LRP1B, FOXA1
Column: crt-2023-800-Supplementary-Table-S1.pdf-0-Unnamed_2

Genes (21): GRIN2A, AURKA, CDH20, BCL2L1, FGF6, AKT1, BRD2, KDM5C, FANCM, LRP6, CCND1, CEBPA, EZH2, CRKL, AR, FOXL2, IDH1, DAXX, INSR, ERBB4, EP300
Column: crt-2023-800-Supplementary-Table-S1.pdf-0-Unnamed_3

Genes (21): CDH5, AKT2, TENT5C, EPHA3, BRD3, CHD1, AURKB, GSK3B, FAT3, BCL2L2, DDR2, FGF7, FUBP1, IDH2, ARAF, KDM6A, IRF4, LTK, ERCC2, CCND2, CRLF2
Column: crt-2023-800-Supplementary-Table-S1.pdf-0-Unnamed_4

Genes (21): CSF1R, DIS3, CCND3, AKT3, GATA1, GUCY1A2, FGFR1, BRD4, FBXW7, ARFRP1, EPHA5, IRS2, KDR, FANCA, ERG, BCL6, MAML1, IGF1, CDK12, CHD2, AXIN1
Column: crt-2023-800-Supplementary-Table-S1.pdf-0-Unnamed_5

Genes (21): BRIP1, BCOR, ESR1, MAP2K1, ALK, ITK, EPHA6, AXL, DNMT1, GATA2, IGF1R, ARID1A, CHD4, CCNE1, FANCC, FGFR2, CTCF, FGF10, CDK4, KEAP1, H3-3A
Column: crt-2023-800-Supplementary-Table-S1.pdf-0-Unnamed_6

Genes (21): ETV1, CDK6, IGF2R, DNMT3A, FGF12, EPHA7, JAK1, HGF, ARID1B, GATA3, ALOX12B, CD79A, KIT, B2M, BTG1, MAP2K2, BCORL1, CHEK1, FANCD2, CTNNA1, FGFR3
Column: crt-2023-800-Supplementary-Table-S1.pdf-0-Unnamed_7

Genes (21): FGF14, BACH1, AMER1, FGFR4, CDK8, IKBKE, CTNNB1, BCR, KLF4, GID4, EPHB1, ARID2, MAP2K4, JAK2, ETV4, H3C2, DOCK2, BTK, CHEK2, FANCE, CD79B
Column: crt-2023-800-Supplementary-Table-S1.pdf-0-Unnamed_8

Genes (16): SMAD3, NOTCH2, PDGFRA, SEMA3A, SOX9, TSHR, MLH1, PRSS8, PIK3R2, RAD51, XPO1, STK11, NUTM1, RET, MYD88, TNFAIP3
Column: crt-2023-800-Supplementary-Table-S1.pdf-1-MAP3K1

Genes (16): SUFU, SPEN, U2AF1, MPL, PTCH1, PKHD1, NOTCH3, PAK3, XRCC3, TNFRSF14, RICTOR, PDGFRB, NCOA3, SEMA3E, RAD51B, SMAD4
Column: crt-2023-800-Supplementary-Table-S1.pdf-1-MAP3K13

Genes (16): RNF43, SETBP1, SPOP, SYK, RAD51C, TNKS, NOTCH4, ZNF217, PDK1, MRE11, PAK5, SMARCA1, PLCG1, U2AF2, NCOR1, PTCH2
Column: crt-2023-800-Supplementary-Table-S1.pdf-1-MCL1

Genes (16): MSH2, PALB2, PTEN, RAD51D, ROBO1, SMARCA4, SETD2, TNKS2, NPM1, USP9X, SRC, PMS2, ZNF703, NF1, TBX22, PGR
Column: crt-2023-800-Supplementary-Table-S1.pdf-1-MDM2

Genes (16): VHL, SRSF1, PNRC1, RAD52, PHF6, SF3A1, TBX3, ROBO2, MSH6, PARP1, TOP1, NRAS, SMARCB1, ZRSR2, NF2, PTPN11
Column: crt-2023-800-Supplementary-Table-S1.pdf-1-MDM4

Genes (15): PARP2, MTOR, PTPRD, TERT, SRSF2, NSD1, TP53, RAD54L, NFE2L2, NSD3, ROS1, SF3B1, PPP2R1A, SMARCD1, PHLPP2
Column: crt-2023-800-Supplementary-Table-S1.pdf-1-MED12

Genes (15): CCN6, SH2B3, TRAF7, PRDM1, SMO, TET2, RPA1, NTRK1, PIK3C3, SRSF7, PARP3, RAB35, MUTYH, RAF1, NFKBIA
Column: crt-2023-800-Supplementary-Table-S1.pdf-1-MEF2B

Genes (15): TRRAP, SKP2, PIK3CA, SOCS1, STAG2, WT1, RARA, PRKAR1A, MYC, PARP4, NTRK2, TGFBR2, RAC1, RPTOR, NKX2-1
Column: crt-2023-800-Supplementary-Table-S1.pdf-1-MEN1

Genes (15): SOX10, PIK3CG, PRKDC, WWP1, TSC1, NKX3-1, RB1, TIPARP, RUNX1, MYCL, SLIT2, PAX5, NTRK3, RAC2, STAT3
Column: crt-2023-800-Supplementary-Table-S1.pdf-1-MET

Genes (15): NUP93, REL, STAT4, PBRM1, RAD50, RUNX1T1, TSC2, NOTCH1, SOX2, PRPF40B, MYCN, SMAD2, PIK3R1, XBP1, TMPRSS2
Column: crt-2023-800-Supplementary-Table-S1.pdf-1-MITF

Genes (21): ABL1, CSNK1A1, ADGRA2, ASXL2, FGFR1, FOXA1, DCUN1D1, ETV6, BTG1, EPCAM, BCORL1, CDK4, FGF19, CHD2, FANCF, ANKRD26, GATA3, ERCC3, BAP1, DOT1L, CCND3
Column: crt-2023-800-Supplementary-Table-S2.pdf-0-DNA_contents

Genes (21): DDR2, CCNE1, FGFR2, GPS2, BARD1, BCR, FANCG, EPHA3, E2F3, APC, CTCF, ATM, BTK, FOXL2, FGF2, CDK6, CHD4, ABL2, EWSR1, ERCC4, GATA4
Column: crt-2023-800-Supplementary-Table-S2.pdf-0-Unnamed_0

Genes (21): FGF23, CTLA4, EZH2, EED, CD274, BIRC3, FGFR3, ATR, BBC3, CHEK1, DDX41, ERCC5, GATA6, CDK8, AR, FOXO1, EMSY, EPHA5, FANCI, ACVR1, GREM1
Column: crt-2023-800-Supplementary-Table-S2.pdf-0-Unnamed_1

Genes (21): FGFR4, ACVR1B, BLM, CDKN1A, EGFL7, CHEK2, EPHA7, FANCL, FGF3, CALR, ARAF, CTNNA1, BCL10, ATRX, ERG, AMER1, GRIN2A, DHX15, CD276, FOXP1, GEN1
Column: crt-2023-800-Supplementary-Table-S2.pdf-0-Unnamed_2

Genes (21): GID4, ABRAXAS1, FGF4, CD74, AURKA, BCL2, CTNNB1, ERRFI1, CARD11, ARFRP1, GRM3, EPHB1, CIC, EGFR, BMPR1A, AKT1, CDKN1B, FH, FRS2, DICER1, FAS
Column: crt-2023-800-Supplementary-Table-S2.pdf-0-Unnamed_3

Genes (21): FGF5, BRAF, FLCN, FUBP1, CREBBP, ARID1A, DIS3, BCL2L1, GLI1, ERBB2, FAT1, AKT2, GSK3B, AURKB, ESR1, CD79A, TENT5C, CDKN2A, EIF1AX, CASP8, CUL3
Column: crt-2023-800-Supplementary-Table-S2.pdf-0-Unnamed_4

Genes (21): GNA11, CRKL, FANCA, BRCA1, H3-3A, FBXW7, CBFB, EIF4A2, CDKN2B, FYN, DNAJB1, ARID1B, ETS1, AKT3, BCL2L11, CD79B, AXIN1, FGF6, FLI1, ERBB3, CUX1
Column: crt-2023-800-Supplementary-Table-S2.pdf-0-Unnamed_5

Genes (21): BRCA2, BCL2L2, ETV1, GNA13, H3-3B, CDC73, FGF1, ERBB4, FANCC, CBL, AXIN2, DNMT1, EIF4E, ARID2, ALK, CXCR4, FGF7, FLT1, CRLF2, CDKN2C, GABRA6
Column: crt-2023-800-Supplementary-Table-S2.pdf-0-Unnamed_6

Genes (21): FANCD2, GNAQ, ERCC1, CCND1, CYLD, CDH1, ALOX12B, H3-5, BCL6, CEBPA, FLT3, ARID5B, ETV4, GATA1, AXL, BRD4, CSF1R, FGF10, EML4, DNMT3A, FGF8
Column: crt-2023-800-Supplementary-Table-S2.pdf-0-Unnamed_7

Genes (21): B2M, CENPA, CSF3R, CDK12, ETV5, ANKRD11, FGF9, ASXL1, CCND2, GATA2, DAXX, HGF, EP300, GNAS, BRIP1, FGF14, ERCC2, FANCE, BCOR, FLT4, DNMT3B
Column: crt-2023-800-Supplementary-Table-S2.pdf-0-Unnamed_8

Genes (22): PMS1, PIK3CB, PRKN, REL, MEN1, RPS6KB1, MSH3, KAT6A, KLHL6, HNRNPK, PTPRS, NFKBIA, PDGFRB, RAD51D, LYN, NSD1, MYD88, H3C11, PRDM1, IGF1, INPP4B, MAP3K4
Column: crt-2023-800-Supplementary-Table-S2.pdf-1-HIST1H1C

Genes (22): MSH6, PREX2, RET, NTRK1, PDK1, NKX2-1, PARP1, INSR, RPS6KB2, PTPRT, KDM5A, RAD52, IGF1R, KMT2B, MAPK1, LZTR1, PIK3CD, PMS2, MYOD1, H3C12, HOXB13, MET
Column: crt-2023-800-Supplementary-Table-S2.pdf-1-HIST1H2BD

Genes (22): HRAS, H3C15, RPTOR, MAGI2, IGF2, MAPK3, MGA, NAB2, NKX3-1, QKI, COP1, KDM5C, PRKAR1A, KMT2C, NTRK2, RAD54L, MST1, PDPK1, PNRC1, PIK3CG, PAX3, IRF2
Column: crt-2023-800-Supplementary-Table-S2.pdf-1-HIST1H3A

Genes (22): HSD3B1, MST1R, RAF1, KDM6A, MITF, NTRK3, H3C14, IKBKE, RAB35, NOTCH1, PIK3R1, PRKCI, IRF4, RHEB, MALT1, PAX5, PGR, NBN, MAX, KMT2D, POLD1, RUNX1
Column: crt-2023-800-Supplementary-Table-S2.pdf-1-HIST1H3B

Genes (22): NOTCH2, IKZF1, PAX7, KRAS, MCL1, NUP93, PIK3R2, PHF6, PRKDC, MAP2K1, RANBP2, HSP90AA1, POLE, NCOA3, RAC1, H3C13, MTOR, KDR, RHOA, RUNX1T1, MLH1, IRS1
Column: crt-2023-800-Supplementary-Table-S2.pdf-1-HIST1H3C

Genes (22): NCOR1, ICOSLG, RICTOR, MDC1, NOTCH3, LAMP1, RAD21, H3-4, RARA, IRS2, PHOX2B, KEAP1, KMT2A, PPARG, PAX8, MAP2K2, PIK3R3, NUTM1, IL10, MUTYH, RYBP, PRSS8
Column: crt-2023-800-Supplementary-Table-S2.pdf-1-HIST1H3D

Genes (22): LATS1, ID3, IL7R, PIM1, KEL, PIK3C2B, NEGR1, NOTCH4, RIT1, MLLT3, PAK1, JAK1, MAP2K4, SDHA, PTCH1, MYB, RAD50, HLA-A, RASA1, PBRM1, PPM1D, MDM2
Column: crt-2023-800-Supplementary-Table-S2.pdf-1-HIST1H3E

Genes (22): PIK3C2G, HLA-B, MDM4, PPP2R1A, MPL, LATS2, RB1, JAK2, PTEN, NF1, PDCD1, PAK3, PLCG2, NPM1, INHA, RAD51, IDH1, MAP3K1, MYC, RNF43, KIF5B, SDHAF2
Column: crt-2023-800-Supplementary-Table-S2.pdf-1-HIST1H3F

Genes (22): RAD51B, RBM10, MED12, PIK3C3, PLK2, ROS1, SDHB, PTPN11, MRE11, MYCL, KIT, PAK5, INHBA, NF2, MAP3K13, NRAS, PPP2R2A, IDH2, PDCD1LG2, HLA-C, LMO1, JAK3
Column: crt-2023-800-Supplementary-Table-S2.pdf-1-HIST1H3G

Genes (22): HNF1A, PPP6C, RECQL4, NFE2L2, INPP4A, RAD51C, MEF2B, JUN, PMAIP1, KLF4, RPS6KA4, IFNGR1, PTPRD, LRP1B, MSH2, SDHC, MYCN, PDGFRA, PALB2, MAP3K14, NRG1, PIK3CA
Column: crt-2023-800-Supplementary-Table-S2.pdf-1-HIST1H3H

Genes (14): NRG1, ABL1, TFRC, ZNF217, STAG2, KIF5B, SOX10, CCN6, TP63, SMAD3, TAF1, EWSR1, RAF1, CSF1R
Column: crt-2023-800-Supplementary-Table-S2.pdf-2-SDHD

Genes (14): SOX17, WT1, KIT, TBX3, NTRK1, TRAF2, RET, EGFR, ZNF703, AKT3, FGFR1, SMAD4, TGFBR1, STAT3
Column: crt-2023-800-Supplementary-Table-S2.pdf-2-SETBP1

Genes (14): ROS1, TRAF7, SMARCA4, MET, STAT4, ZRSR2, FGFR2, XIAP, TGFBR2, NTRK2, SOX2, EML4, ELOC, ALK
Column: crt-2023-800-Supplementary-Table-S2.pdf-2-SETD2

Genes (13): TSC1, TMEM127, NTRK3, STAT5A, SMARCB1, FGFR3, XPO1, RPS6KB1, KMT2A, ERBB2, TCF3, SOX9, AR
Column: crt-2023-800-Supplementary-Table-S2.pdf-2-SF3B1

Genes (12): XRCC2, ERG, SMARCD1, TMPRSS2, TSC2, SPEN, FGFR4, MLLT3, PAX3, STAT5B, AXL, TCF7L2
Column: crt-2023-800-Supplementary-Table-S2.pdf-2-SH2B3

Genes (11): SMC1A, ESR1, FLI1, BCL2, YAP1, PAX7, SPOP, TSHR, MSH2, STK11, TNFAIP3
Column: crt-2023-800-Supplementary-Table-S2.pdf-2-SH2D1A

Genes (12): YES1, BRAF, TNFRSF14, U2AF1, PDGFRA, TERT, MYC, SMC3, STK40, FLT1, SPTA1, ETS1
Column: crt-2023-800-Supplementary-Table-S2.pdf-2-SHQ1

Genes (12): ETV1, SMO, SRC, VEGFA, ZBTB2, FLT3, TET1, SUFU, TOP1, NOTCH1, BRCA1, PDGFRB
Column: crt-2023-800-Supplementary-Table-S2.pdf-2-SLIT2

Genes (12): ETV4, BRCA2, JAK2, SUZ12, TET2, TOP2A, PIK3CA, ZBTB7A, SRSF2, VHL, NOTCH2, SNCAIP
Column: crt-2023-800-Supplementary-Table-S2.pdf-2-SLX4

Genes (12): SYK, STAG1, KDR, NOTCH3, CDK4, TP53, SOCS1, TFE3, VTCN1, PPARG, ZFHX3, ETV5
Column: crt-2023-800-Supplementary-Table-S2.pdf-2-SMAD2

Paper: PMC10789952
